Gene lists read by software from the paper's tables and supplementary files (Rummagene). Names were converted to human gene symbols, whatever the organism studied; row order is not kept.

Genes (7): AXIN2, B2M, CTNNB1, IL6, RPL13A, WNT1, WNT3
Column: fimmu-08-01086.nxml--Amplicon
Caption: levels were normalized and synthesized using AMV reverse transcriptase (Promega, #A3500), and thereafter diluted **1**  Primer sequences usedIL-6AXIN2WNT1CTNNB1WNT3IL-8IL-1β18S ribosomal RNAB2MRPL13A

Paper: PMC5596077
